Source: Rummagene, which extracts columns of genes from supplementary tables. Genes are given as human symbols even where the study used another organism, and not in the table's order.

Genes (45): HIP1R, SUMO3, ARMCX2, ZHX1, UBE2K, PABPC4, IMPDH2, HMGA1, TAL1, EEF1G, CLK1, PRPF40A, HDAC1, CDH3, PIAS4, DNM1, BARD1, CCT3, MAGEH1, TCERG1, CLTC, TP53, GADD45G, HYPK, GAPDH, CRMP1, CASP6, ZDHHC13, KLF6, FOS, HAP1, HDAC4, HIP1, ZNF33B, HSPA8, ZDHHC17, DYRK1A, NEFL, IMMT, SYNJ1, CHD3, PTN, VIM, KPNB1, GADD45GIP1
Column: jhd-11-jhd220538-s002.xlsx-MasterTable-Unnamed_5
Caption: the functional consequence of the interaction. This Htt protein interaction data is compiled in **Supplementary Table 1**  Supplementary Table 1  Click here for additional data file

Genes (55): SF3B6, TFIP11, POLR2J, CLK1, DNAJA1, SNRPA, U2AF2, SNW1, XPO5, SP100, DDX5, HSPB1, SUMO3, HNRNPA2B1, HSPA5, CLNS1A, MYCBP2, THOC3, DNAJB1, KPNA3, SNRPF, ELAVL1, RECQL, LUC7L, BAG1, SNRPD3, DNAJA2, HNRNPM, XPO1, AGO2, IPO5, SRRT, HSP90AB1, HSPA8, STRAP, SYMPK, RANBP1, DDX1, POLDIP3, SRPK1, NXT2, YBX1, PRPF31, CSE1L, HNRNPL, NUDT21, AKAP8L, HNRNPC, NUP93, FUS, TNPO3, TPR, SRSF3, PPIL4, DNAJB6
Column: jhd-11-jhd220538-s002.xlsx-Cluster_3-intersection
Caption: the functional consequence of the interaction. This Htt protein interaction data is compiled in **Supplementary Table 1**  Supplementary Table 1  Click here for additional data file

Genes (88): SF3B4, SSB, STRAP, CLK1, RAN, SNRPD3, NXT2, SRPK1, YBX1, ELAVL1, DHX9, CIRBP, CLNS1A, SNRPF, HNRNPA1, POLR2H, SNRPD2, XPO5, HNRNPC, TPR, RAE1, SNW1, C1QBP, U2AF2, XPO1, TNPO3, HSPH1, HSPA8, HSPA2, NUP188, NUP93, AKAP8L, PRPF31, SYMPK, TNPO2, SP100, HNRNPA2B1, DNAJA3, THOC3, SFPQ, SUMO2, DNAJA2, HNRNPL, WBP4, HSPA1A, POLR2J, HSP90AB1, KPNA3, MYCBP2, LUC7L, HSPA5, KPNA1, KPNB1, DNAJA1, DDX1, LIN28A, SRSF4, PPIL1, PRPF3, SUB1, SNRPA, NUDT21, ERH, AGO2, BAG1, POLDIP3, SRRT, DNAJB6, CSE1L, RANGAP1, SF3B6, HSPA1B, FUS, NUTF2, BAG2, LSM5, IPO5, RBFOX2, DDX5, SRSF1, SYNCRIP, POLR2A, SNRPG, HNRNPM, HSPB1, NUP98, BAG3, SRSF5
Column: jhd-11-jhd220538-s002.xlsx-Cluster_3-Unnamed_14
Caption: the functional consequence of the interaction. This Htt protein interaction data is compiled in **Supplementary Table 1**  Supplementary Table 1  Click here for additional data file

Genes (117): SYMPK, SRRT, HNRNPC, LUC7L, SRSF4, DNAJA3, CLK1, HEATR6, RAN, UBL5, SNRPD1, NUP153, DNAJC8, NUP188, GEMIN7, BAG1, TARDBP, AHSA1, BAG3, SSB, XPO1, THOC2, PRKRA, DNAJA2, RANGAP1, KPNA3, DNAJA1, ST13, KPNB1, PCBP1, POLR2H, HSPA2, SF3B5, LSM8, HSPA8, HSPH1, WBP4, TRAP1, TPR, KPNA2, SNRPG, STAU1, RBFOX2, YBX1, SNRPD3, MYCBP2, FUS, PRPF3, SF3B4, DNAJB1, SENP6, NPM1, TNPO3, SF3B6, EWSR1, HSPA5, POLDIP3, NAA10, MAGOH, PSPC1, SRSF3, NUP98, LSM5, SNW1, SNRPF, HNRNPA2B1, CLNS1A, HNRNPA1, XPO5, SRSF1, RBM3, SFPQ, HNRNPM, THOC3, SNRPA, PRPF40B, SP100, HSPA1L, ILF3, IPO5, AGO2, HSP90AB1, AKAP8L, U2AF2, DDX5, MCM3AP, HSPA1B, DHX9, KPNA1, C1QBP, SNRPD2, HSPB8, SNRPE, SRPK1, NUTF2, CBLL1, METTL3, CIRBP, CWC27, NXT2, TXNL4B, CHTOP, DNAJB6, CTNNBL1, TNPO2, ERH, RAE1, ELAVL1, DHX15, DDX1, SRSF5, HNRNPL, HSPA1A, POLR2A, PRPF31, STRAP, LIN28A
Column: jhd-11-jhd220538-s002.xlsx-Cluster_3-Unnamed_15
Caption: the functional consequence of the interaction. This Htt protein interaction data is compiled in **Supplementary Table 1**  Supplementary Table 1  Click here for additional data file

Genes (124): SF3B4, SMNDC1, HNRNPA0, SNRPE, HSPA1A, LSM5, TPR, SRRT, NONO, AHSA1, DNAJB1, NUP188, PRPF4, YBX1, KPNA2, HNRNPH1, SRSF5, RANGAP1, TNPO2, NUTF2, BAG3, NUP98, THOC2, DHX15, RAE1, SNRPD3, HSPA1L, SNRPD2, SNW1, STRAP, SRSF3, DNAJB6, NAA10, IPO5, TARDBP, DHX9, SRSF4, KPNA1, CLNS1A, DNAJB2, GTF2F2, LIN28A, RANBP1, TXNL4A, AKAP8L, LSM8, BAG1, TNPO3, SF3B6, PPIL1, ERH, ILF3, DDX1, NUP205, PPID, RBM17, DDX5, HNRNPL, HSPB8, ST13, ELAVL1, HSP90AB1, SRPK1, SP100, IPO4, SNRPA, DNAJA1, PRPF3, RAN, FUS, HSPB1, CLK1, THOC3, NUP93, PRPF40B, CIRBP, NUP153, HNRNPA2B1, HNRNPUL1, CHTOP, XPO7, HNRNPM, ELAVL2, HNRNPC, HSPA1B, HSPA8, SNRPF, SFPQ, SNRPD1, SSB, KPNA3, C1QBP, U2AF2, SNRPG, PRPF31, XPO1, CMAS, SART1, LSM10, HEATR6, HNRNPA1, POLR2A, HSPA5, TFIP11, NUDT21, NXT2, AGO2, RBMX, HSPA2, LUC7L, SYNCRIP, RBM8A, TRAP1, TCEA2, POLDIP3, KPNB1, RBM3, LUC7L2, CELF1, CWC22, DNAJA3, HSPH1, RBFOX2, PSPC1
Column: jhd-11-jhd220538-s002.xlsx-Cluster_3-Unnamed_16
Caption: the functional consequence of the interaction. This Htt protein interaction data is compiled in **Supplementary Table 1**  Supplementary Table 1  Click here for additional data file

Genes (119): HNRNPAB, TNPO3, SSB, POLDIP3, BAG3, LSM5, TNPO2, HNRNPL, HSPB8, NUP153, BAG1, SNRPF, DNAJB6, CBLL1, SF3B5, NUP98, HNRNPK, TRAP1, SNRPE, HNRNPM, DNAJB1, HNRNPA1, DHX9, RAN, SNRPA, TAF15, SMNDC1, CMAS, PPIH, KPNB1, SNW1, HSPA1B, XPO5, LIN28A, KPNA4, SRSF5, PRPF31, AGO2, LSM10, AHSA1, ILF3, ERH, NXT2, BAG2, HSPA1A, NUP93, SP100, GTF2F2, LUC7L2, SNRPD3, KPNA1, IPO5, AKAP8L, CSE1L, HSP90AB1, XPO1, KPNA3, HNRNPUL1, HSPA8, ALYREF, CLK1, TFIP11, NONO, HEATR6, SFPQ, C1QBP, YBX1, NUDT21, TARDBP, SNRPD1, DDX5, HSPA2, RBFOX2, RALY, PRPF3, HSPA5, PRPF4, HNRNPC, RANBP1, SNRPG, THOC3, NAA10, STAU1, LSM8, DNAJC1, SRSF1, POLR2A, ST13, TPR, CLNS1A, NUP205, RBMX, MCM3AP, STRAP, U2AF2, SRSF3, WBP4, HNRNPA2B1, SYNCRIP, SRRT, DNAJB2, RANGAP1, HNRNPDL, POLR2H, DNAJA3, ELAVL1, RBM25, RAE1, PRKRA, SRPK1, CIRBP, CLK3, DNAJA1, SNRPD2, DDX1, NUP188, GEMIN7, FUS, HSPB1
Column: jhd-11-jhd220538-s002.xlsx-Cluster_3-Unnamed_17
Caption: the functional consequence of the interaction. This Htt protein interaction data is compiled in **Supplementary Table 1**  Supplementary Table 1  Click here for additional data file

Genes (118): SRPK1, DNAJC1, PSPC1, RAN, RBM8A, DNAJA1, IPO5, HSPA1A, ERH, GTF2F2, RBM3, SYNCRIP, STAU1, SNRPD3, DDX1, LIN28A, NUP188, TFIP11, XPO1, SNRPD1, RBFOX2, CWC15, HNRNPDL, HNRNPC, ILF3, SRRT, AHSA1, DNAJB1, RBMX, KPNA1, DNAJA2, BAG2, RBM17, KPNA3, PRNP, POLR2A, SNRPG, DNAJB6, HSPA1B, SNW1, PRPF31, SP100, FUS, PRKRA, NUP98, SNRPD2, NUP153, HSP90AB1, SNRPE, HNRNPM, THOC3, RANGAP1, SRSF3, HSPA5, HSPA1L, PRPF40A, HNRNPUL1, TARDBP, POLDIP3, PRPF40B, YBX1, KPNB1, DNAJA3, SFPQ, ELAVL1, STIP1, AGO2, HSPH1, TPR, CLNS1A, HNRNPK, NONO, LUC7L2, SRSF4, C1QBP, SNRPA, CHTOP, HNRNPH1, PRPF4, HSPA8, KPNA2, BAG1, SF3B4, METTL3, HNRNPA2B1, FUBP1, HEATR6, SF3B5, SRSF5, HNRNPL, SNRPF, NXT2, HNRNPAB, HNRNPA1, RAE1, SUB1, NAA10, DNAJB2, DHX9, HNRNPH2, PPID, NUP93, CLK1, SART1, SENP6, XPO5, RANBP1, LSM8, CELF1, HSPB1, U2AF2, LSM10, HNRNPH3, NUTF2, SRSF1, TNPO3, DDX5, STRAP
Column: jhd-11-jhd220538-s002.xlsx-Cluster_3-Unnamed_18
Caption: the functional consequence of the interaction. This Htt protein interaction data is compiled in **Supplementary Table 1**  Supplementary Table 1  Click here for additional data file

Genes (118): IPO5, BAG1, LSM5, TXNL4B, SYMPK, LIN28A, CLNS1A, HSPA1B, KPNA4, PRKRA, SNRPD1, TNPO2, NAA10, POLDIP3, CBLL1, HSPB1, DNAJA1, SNRPF, LSM8, SRSF1, NUP188, DDX5, HNRNPK, NUTF2, SF3B6, SRSF3, PRPF4, SUB1, THOC3, DNAJB6, HSPA1A, TNPO3, SRPK2, ILF3, HEATR6, SRSF5, HSPA8, SF3A3, NUDT21, SNRNP27, SRPK1, STIP1, HSP90AB1, CIRBP, CWC22, HSPA5, BAG2, ST13, DNAJB1, SP100, RANGAP1, SRSF2, ERH, AGO2, C1QBP, ALYREF, HNRNPA1, BAG3, NUP98, SNW1, U2AF2, AHSA1, HSPA1L, SNRPD2, KPNA3, TARDBP, CELF1, HSPA2, HNRNPA2B1, ELAVL2, DNAJA3, POLR2A, POLR2H, SNRPA, RANBP1, SNRPD3, RBM3, DHX15, TPR, ELAVL1, RBMX, XPO7, PPIL1, RAN, THOC2, METTL3, DNAJC1, SF3B4, SRSF4, DHX9, PPID, RAE1, SNRPG, HNRNPC, KPNB1, HNRNPM, PRPF31, NUP205, SRRT, KPNA2, PSPC1, XPO5, TFIP11, XPO1, YBX1, KPNA1, SNRPE, FUS, DDX1, RBM25, STRAP, HSPH1, HNRNPL, TRAP1, NUP93, MAGOH, NUP153, SRRM2
Column: jhd-11-jhd220538-s002.xlsx-Cluster_3-Unnamed_19
Caption: the functional consequence of the interaction. This Htt protein interaction data is compiled in **Supplementary Table 1**  Supplementary Table 1  Click here for additional data file

Genes (124): SRPK1, SF3B6, CLNS1A, DNAJB1, SRSF5, DNAJB6, DDX1, AHSA1, HNRNPL, STAU1, SSB, TNPO2, C1QBP, NXT2, SYMPK, HNRNPM, PSPC1, HSPA1A, RBM17, HSPA9, NUTF2, KPNA1, RANBP1, RAN, AGO2, HSPA2, HSPA8, POLR2A, PPID, SUMO3, TXNL4A, NUP205, KPNA3, XPO5, HSPA1B, KPNB1, SNRPD2, SRSF3, DNAJC8, HSPA5, IPO5, SUB1, SRSF4, XPO1, HNRNPA2B1, HSP90AB1, PRPF40A, LUC7L2, SRRT, CWC22, PRPF4, MCM3AP, CMAS, BAG3, HSPA1L, GTF2F2, TPR, SNRPG, DNAJA2, NUP188, ELAVL1, SP100, DNAJA1, SATB1, NUP153, BAG2, GEMIN7, HSPH1, HNRNPK, THOC2, SRSF2, MBNL1, NONO, POLDIP3, HNRNPA0, TARDBP, IPO4, PRPF3, POLR2H, ELAVL2, CIRBP, PRPF31, NUP98, HNRNPC, THOC3, TXNL4B, PRPF40B, CWC15, RAE1, SRPK2, TFIP11, SNRNP27, KPNA2, HEATR6, HNRNPH3, SNW1, FUS, ILF2, METTL3, SNRPD1, SNRPD3, SNRPA, DNAJB2, ARGLU1, SRSF1, HSPB1, SART1, LIN28A, PRKRA, DDX5, ILF3, YBX1, NAA10, RBM25, TNPO3, RBFOX2, SNRPE, BAG1, NUP93, U2AF2, RANGAP1, DHX9, ERH, NUDT21
Column: jhd-11-jhd220538-s002.xlsx-Cluster_3-Unnamed_20
Caption: the functional consequence of the interaction. This Htt protein interaction data is compiled in **Supplementary Table 1**  Supplementary Table 1  Click here for additional data file

Genes (126): HNRNPA1, TNPO3, POLR2H, SYMPK, U2AF2, SRSF3, TCERG1, HSP90AB1, POLR2A, LSM8, SMNDC1, BAG2, PSPC1, FUS, HNRNPUL1, RAE1, GTF2F2, SUB1, YBX1, HNRNPL, NELFCD, MAGOH, PPIH, NUP205, CBLL1, TPR, ELAVL1, DNAJB1, BAG1, XPO5, PCBP1, SRPK1, SYNCRIP, THOC3, DDX5, LSM10, HNRNPM, PRPF31, PRNP, XPO1, AHSA1, HSPA1A, DNAJA3, SNRPD2, RBFOX2, SATB1, ILF3, DNAJA1, SNRPD1, ARGLU1, NUP153, HNRNPK, KPNA3, SRSF1, CMAS, SP100, DNAJA2, RALY, RANBP1, RANGAP1, SRRT, NPM1, DDX1, HNRNPA2B1, KPNB1, TXNL4A, TFIP11, TNPO2, BAG3, HNRNPC, ERH, KPNA2, IPO5, ILF2, METTL3, TRAP1, PPID, THOC2, NXT2, SF3B6, DNAJB2, POLDIP3, NUP93, KPNA1, HSPB8, LIN28A, CLNS1A, SNRPG, HSPA8, DNAJC1, HSPH1, SNRPD3, NUP188, SRRM2, RAN, USP25, HNRNPDL, CSE1L, TCEA2, C1QBP, SNW1, SF3B4, MCM3AP, SRSF5, HNRNPH1, SRSF4, HEATR6, RBM3, TARDBP, STAU1, PRKRA, TXNL4B, HSPA2, NAA10, SRSF2, RBM39, DHX9, CIRBP, NUP98, STIP1, SNRPA, AGO2, RBMX, SUMO3, NUTF2, RBM17
Column: jhd-11-jhd220538-s002.xlsx-Cluster_3-Unnamed_21
Caption: the functional consequence of the interaction. This Htt protein interaction data is compiled in **Supplementary Table 1**  Supplementary Table 1  Click here for additional data file

Genes (124): ILF3, STRBP, SRSF4, RBM8A, DNAJB1, CLNS1A, SNRPA, LSM5, DNAJA2, SYNCRIP, PPID, SRSF1, AHSA1, BAG1, PRPF40A, IPO5, LSM10, RCC1, SNRPG, RBM25, TXNL4A, FUS, DNAJC1, KPNA3, NPM1, HNRNPAB, HNRNPUL1, NUP93, NUTF2, RANGAP1, RBM3, SRSF5, NELFCD, U2AF2, RANBP1, HSPH1, NUP188, PSPC1, HNRNPH3, DNAJB6, SNRPE, TNPO2, SF3B5, POLDIP3, CHTOP, SP100, SUMO2, XPO5, MCM3AP, DDX1, KPNA1, NUP205, C1QBP, ERH, MBNL1, SART1, NXT2, DDX5, RBFOX2, LSM8, HSPA8, HNRNPK, RAN, ELAVL1, HNRNPC, DHX9, METTL3, HSPA2, SNRPF, HNRNPL, RAE1, HEATR6, TRAP1, PRPF3, BAG2, TNPO3, HNRNPA2B1, SRRT, THOC3, CMAS, THOC2, TFIP11, SNRPD1, SNW1, YBX1, HNRNPA1, HSPB8, SNRPD2, DNAJA3, CWC15, HSPA1B, ST13, KPNA4, CWC27, DNAJA1, HSPA1L, NAA10, DHX15, KPNB1, NUP153, HSP90AB1, SSB, SNRPD3, RALY, HSPA1A, SYMPK, HNRNPM, LIN28A, KPNA2, STIP1, PPIH, SRSF3, CIRBP, SUB1, XPO1, PRPF31, TCERG1, TARDBP, POLR2H, RBM17, POLR2A, HNRNPH2, TPP2, NUP98
Column: jhd-11-jhd220538-s002.xlsx-Cluster_3-Unnamed_22
Caption: the functional consequence of the interaction. This Htt protein interaction data is compiled in **Supplementary Table 1**  Supplementary Table 1  Click here for additional data file

Genes (120): CMAS, SRSF3, AGO2, HNRNPDL, DNAJA3, HNRNPUL1, PPID, DDX5, MCM3AP, HNRNPL, NAA15, YBX1, SSB, NXT2, HNRNPM, CLNS1A, CHTOP, SUB1, PRPF31, HSPA1A, NPM1, RBFOX2, DNAJA1, SRSF2, SNRPD2, TNPO3, XPO7, PCBP1, SF3B4, HNRNPA1, SNRPD3, SP100, UBL5, STRBP, SRSF5, KPNA1, ILF3, PRPF40A, FUS, BAG1, LIN28A, CSE1L, NUTF2, HNRNPH3, NUP153, SRSF1, METTL3, TFIP11, RBM25, PPIL1, PPIL4, DNAJC1, HSPA2, HSP90AB1, IPO5, TARDBP, PRPF4, ALYREF, RBM17, DNAJB2, RBM3, KPNA3, POLDIP3, RAN, U2AF2, NUP93, SFPQ, IPO4, ERH, HSPH1, SRRT, HNRNPC, SF3B5, HSPA1L, SNRPF, SNRPD1, SNRPE, GTF2F2, THOC2, WBP4, DHX9, KPNA2, HSPA1B, CIRBP, LSM5, HNRNPA2B1, KPNB1, HEATR6, BAG3, SRSF4, DDX1, BAG2, SNW1, GEMIN7, HNRNPH1, RANBP1, HNRNPK, POLR2H, C1QBP, AHSA1, ELAVL1, SNRPG, POLR2A, DNAJA2, NUP98, SART1, RAE1, XPO1, NAA10, NUP205, SYNCRIP, ILF2, DNAJC8, PRPF40B, SNRPA, NUP188, DNAJB1, CELF1, TNPO2, RANGAP1
Column: jhd-11-jhd220538-s002.xlsx-Cluster_3-Unnamed_23
Caption: the functional consequence of the interaction. This Htt protein interaction data is compiled in **Supplementary Table 1**  Supplementary Table 1  Click here for additional data file

Genes (131): CBLL1, PPID, SRSF2, POLDIP3, DHX9, SMNDC1, PPIL1, KPNB1, HSPA2, SNRPA, SF3B4, NUP188, XPO1, SNW1, DNAJB1, HNRNPC, DDX5, SRPK1, TARDBP, NUP205, SUMO3, NUTF2, SNRPF, CHTOP, IPO5, HNRNPUL1, HEATR6, ST13, SATB1, AHSA1, PRKRA, RANGAP1, DNAJB2, CLNS1A, METTL3, BAG1, DNAJA2, HSPA12A, HNRNPL, HNRNPA0, TCERG1, LUC7L2, DNAJA1, PPIH, PRPF4, SNRPD1, YBX1, SRPK2, DNAJC1, SRRT, C1QBP, GTF2F2, HSPA1A, ILF2, CTNNBL1, SNRPE, CWC22, LSM8, NUP93, HNRNPA1, ELAVL1, RANBP1, KPNA3, DDX1, PPIL4, NXT2, RBFOX2, RAE1, PRPF31, SART1, POLR2H, DNAJB6, SYNCRIP, PSPC1, CWC15, KPNA2, NUP153, EWSR1, SUB1, CIRBP, RAN, HNRNPA2B1, SNRPD3, HNRNPM, TNPO2, ILF3, HNRNPH2, FUS, RCC1, POLR2A, HSP90AB1, HNRNPDL, SRRM2, MBNL1, TNPO3, HNRNPH3, BAG2, RBM3, THOC2, SRSF3, SNRPD2, NAA10, BAG3, NUP98, SRSF5, CMAS, SNRNP27, SRSF4, MAGOH, HSPB1, SFPQ, CELF1, HSPA8, LSM5, RBM25, RBMX, TFIP11, SNRPG, DNAJA3, ARGLU1, HSPA1L, HSPA9, SSB, KPNA4, DHX15, RBM17, NELFCD, SP100, IPO9, LIN28A, SRSF1
Column: jhd-11-jhd220538-s002.xlsx-Cluster_3-Unnamed_24
Caption: the functional consequence of the interaction. This Htt protein interaction data is compiled in **Supplementary Table 1**  Supplementary Table 1  Click here for additional data file

Genes (124): STIP1, TXNL4B, HSPH1, DHX9, NUDT21, SUB1, SF3A3, KPNB1, TFIP11, HSPA9, SRRT, PPIH, SRSF1, BAG1, DNAJA2, SRSF4, PRPF31, NUP205, LSM5, HSP90AB1, BAG3, XPO5, SP100, PRNP, ERH, RANBP1, NUP98, HSPA8, TNPO2, KPNA1, SNRPA, METTL3, POLDIP3, SART1, ELAVL1, ELAVL2, SRPK1, ILF2, RCC1, THOC2, RAE1, SRSF5, SF3B6, HNRNPK, RANGAP1, HSPA1A, CBLL1, NPM1, AHSA1, PRPF3, HEATR6, CMAS, KPNA3, DDX5, NUP93, SNRPD3, CHTOP, CIRBP, MAGOH, PCBP1, ST13, POLR2H, XPO7, DDX1, IPO4, NUP188, PPIL1, RBM3, RBM17, RBMX, HNRNPM, XPO1, RAN, SNRPD1, CLNS1A, HNRNPA1, SRRM2, HNRNPA0, SRSF3, DNAJA1, TCEA2, RBFOX2, DNAJB6, LSM8, HNRNPC, DHX15, YBX1, SYNCRIP, FUS, RBM25, TCERG1, SNW1, PRKRA, DNAJB2, HNRNPH1, HSPA1L, KPNA4, HNRNPH2, C1QBP, HSPA1B, NAA10, SYMPK, HNRNPA3, IPO7, PSPC1, SUMO3, HNRNPA2B1, CELF1, IPO5, NUTF2, NELFCD, SNRPD2, SNRPF, HNRNPL, TARDBP, HYPK, ILF3, SFPQ, PRPF4, SNRPG, DNAJB1, SRSF2, DNAJA3, SNRPE
Column: jhd-11-jhd220538-s002.xlsx-Cluster_3-Unnamed_25
Caption: the functional consequence of the interaction. This Htt protein interaction data is compiled in **Supplementary Table 1**  Supplementary Table 1  Click here for additional data file

Genes (127): TARDBP, XPO1, RAN, NUP98, NUP153, SART1, KPNB1, HNRNPH2, HNRNPM, HSPB8, DNAJA1, PRKRA, HNRNPC, RBM3, BAG1, NUP205, PSPC1, LSM5, HNRNPL, POLDIP3, SRSF5, HYPK, METTL3, RBM25, ILF3, NUP93, HSPB1, PRPF40B, C1QBP, ERH, SUB1, FUS, BAG3, RBM8A, STIP1, NAA10, DHX9, SRSF1, HSPA2, NELFCD, SRSF3, PPID, TRAP1, ALYREF, NUDT21, RBFOX2, HNRNPA1, RANGAP1, MAGOH, CWC22, SNRPD1, CIRBP, RCC1, EWSR1, CBLL1, ILF2, SRRT, RBM17, AGO2, SRPK2, HNRNPA0, DNAJA2, DNAJC1, PPIL1, HNRNPH3, NUP188, POLR2H, SYMPK, HNRNPAB, SF3B6, DNAJA3, BAG2, TFIP11, MBNL1, CMAS, HNRNPA2B1, SNW1, TCERG1, PCBP1, ELAVL1, PRPF31, RAE1, SFPQ, XPO7, SRSF2, SP100, CELF1, SRSF4, PPIH, IPO9, TXNL4A, SUMO2, HSP90AB1, RBM39, HSPA1A, SNRPG, AHSA1, POLR2A, DDX5, SRPK1, HSPA1B, SNRPF, NPM1, HNRNPK, KPNA1, SSB, HSPH1, NUTF2, SNRPA, THOC2, CSE1L, PRPF3, SNRPD3, SNRPD2, KPNA4, HSPA8, SNRPE, HEATR6, DNAJB6, DDX1, NXT2, DHX15, SF3B5, CCNL1, CLNS1A, RALY, YBX1
Column: jhd-11-jhd220538-s002.xlsx-Cluster_3-Unnamed_26
Caption: the functional consequence of the interaction. This Htt protein interaction data is compiled in **Supplementary Table 1**  Supplementary Table 1  Click here for additional data file

Genes (123): DNAJA2, HSPA1L, AGO2, DDX5, IPO7, RAE1, EWSR1, CHTOP, SNRPD3, ALYREF, NXT2, KPNA2, TAF15, SFPQ, CELF1, TXNL4B, NUP98, SRSF3, RANGAP1, STAU1, CSE1L, NELFCD, UBL5, RBM25, SNRPG, NAA10, DNAJA3, ERH, RCC1, MAGOH, XPO1, TARDBP, DNAJB6, SNRPD1, SP100, MCM3AP, PRPF31, SNRPF, XPO7, SSB, HNRNPM, HSPA1B, NONO, KPNA3, ILF3, PSPC1, CBLL1, DDX1, SRRT, ELAVL1, RANBP1, SNRPE, SF3B5, SUMO3, HSPA8, THOC2, RBM39, RBM17, BAG3, PRKRA, HNRNPUL1, CIRBP, SUB1, SRSF4, HNRNPA1, SENP6, SNW1, SF3B6, HNRNPH2, HSPB1, NUP93, PPIH, HNRNPH3, DHX15, AHSA1, ILF2, NUP153, NPM1, SNRPA, HSPA1A, HEATR6, KPNA1, CLNS1A, HSPH1, RBM8A, POLR2H, DNAJC1, HNRNPK, KPNB1, TFIP11, HSPA2, DNAJB1, NUP205, POLDIP3, C1QBP, SRSF1, FUS, PPID, RBM3, RBMX, NUP188, RBFOX2, DNAJA1, POLR2A, CMAS, LSM5, PRNP, SRSF5, TNPO2, ARGLU1, PRPF3, HNRNPA2B1, HSP90AB1, TXNL4A, HSPB8, SNRPD2, PCBP1, STIP1, SRPK1, SRRM2, TCEA2, HSPA9, HNRNPC
Column: jhd-11-jhd220538-s002.xlsx-Cluster_3-Unnamed_27
Caption: the functional consequence of the interaction. This Htt protein interaction data is compiled in **Supplementary Table 1**  Supplementary Table 1  Click here for additional data file

Genes (117): ERH, SNW1, PRPF31, C1QBP, HSPA1A, AGO2, KPNA3, CBLL1, PRPF40B, DNAJA2, HNRNPUL1, PSPC1, TFIP11, FUS, SYMPK, MCM3AP, SNRPD3, SRSF1, HNRNPA3, RAN, ILF2, SF3B4, AHSA1, HSPA1L, NUDT21, CHTOP, DNAJC8, SNRPD2, HNRNPK, DDX5, TXNL4A, XPO1, RBM17, NUP98, TCERG1, KPNA4, HNRNPDL, DHX9, DDX1, SNRPA, HSPA8, SNRPE, HNRNPM, RANBP1, HYPK, XPO5, NAA10, NUP205, IPO7, DNAJA1, RBM39, RBM25, TARDBP, HSPA1B, TNPO2, CMAS, CIRBP, RAE1, DNAJB6, SRPK1, NAA15, LUC7L2, SNRPG, NUP188, NELFCD, ILF3, RCC1, CLK3, LSM5, RBM3, POLR2A, DNAJA3, POLDIP3, HSPA2, THOC2, SRSF5, SRSF2, RBMX, NPM1, HSPH1, SRSF4, RANGAP1, NXT2, EWSR1, METTL3, DNAJB1, BAG2, CELF1, RBFOX2, SNRNP27, KPNA1, PCBP1, ALYREF, PRPF3, ARGLU1, HNRNPH3, HSP90AB1, NUTF2, MAGOH, HNRNPH2, SRRT, GTF2F2, HSPA9, HNRNPA1, SRSF3, SUB1, NUP153, HNRNPC, HNRNPA2B1, RPS19BP1, SF3B6, SP100, HNRNPL, CLNS1A, SRPK2, DHX15, ELAVL2
Column: jhd-11-jhd220538-s002.xlsx-Cluster_3-Unnamed_28
Caption: the functional consequence of the interaction. This Htt protein interaction data is compiled in **Supplementary Table 1**  Supplementary Table 1  Click here for additional data file

Genes (119): DNAJA3, NXT2, KPNA3, DDX1, SMNDC1, NUP188, DNAJB2, ILF2, SF3B6, ELAVL2, POLDIP3, SNRPD3, ALYREF, NELFCD, IPO4, DNAJB6, XPO5, RALY, CLNS1A, RBMX, HNRNPK, SRSF1, PRPF3, HSP90AB1, MAGOH, PSPC1, CWC15, SENP6, HEATR6, HNRNPC, SYMPK, MBNL1, RBM8A, SFPQ, ARGLU1, SRRT, SRSF5, AGO2, TPP2, KPNA4, TCERG1, THOC2, DNAJA2, LSM5, HNRNPM, HSPA9, HSPA8, KPNA2, HNRNPH3, DNAJA1, HNRNPA0, RANGAP1, RBM39, SNRPA, NAA10, SNW1, SF3A3, ERH, CHTOP, CMAS, CIRBP, C1QBP, SNRPD1, SRSF2, DNAJB1, DDX5, KPNA1, RBM3, SRPK1, RBM14, RAN, HNRNPH2, HSPB1, ILF3, SUB1, SRSF3, METTL3, TARDBP, GEMIN7, LSM10, MCM3AP, LUC7L2, CBLL1, HNRNPA1, CSE1L, TFIP11, PRPF40A, NUP153, SRPK2, SF3B4, GTF2F2, PCBP1, SSB, TNPO2, NONO, XPO1, SNRNP27, NUP98, HNRNPA2B1, FUS, HNRNPUL1, SNRPD2, AHSA1, NUTF2, RANBP1, HSPA1L, SRSF4, RBM25, HYPK, DNAJC8, NPM1, XPO7, PRPF40B, HSPA1A, DHX9, TAF15, SATB1, RBM17, BAG3
Column: jhd-11-jhd220538-s002.xlsx-Cluster_3-Unnamed_29
Caption: the functional consequence of the interaction. This Htt protein interaction data is compiled in **Supplementary Table 1**  Supplementary Table 1  Click here for additional data file

Genes (117): ERH, RAN, LSM8, DHX9, WBP4, TSLIG3A, DNAJA1, ST13, HNRNPH3, HSP90AB1, SRSF2, THOC2, HNRNPAB, SNRPA, HNRNPH2, SNW1, HSPA8, KPNB1, RBM17, KPNA1, KPNA2, PRPF31, ARGLU1, PSPC1, SRSF4, SNRPD2, DDX1, CWC15, NUP93, DNAJB6, DNAJC1, KPNA3, HNRNPH1, SSB, AHSA1, RBM14, HSPA1L, SRSF5, SRPK2, NPM1, HNRNPUL1, XPO1, BAG3, RANBP1, SYMPK, FUS, POLDIP3, HSPB1, IPO4, HNRNPK, AGO2, ELAVL2, KPNA4, XPO5, CLNS1A, TRAP1, SRRT, RBM39, CSE1L, LSM5, NAA10, NUP153, SRSF1, RBMX, SUB1, SFPQ, POLR2A, HNRNPA0, PRPF40B, NUP205, ILF3, CWC27, DDX5, DNAJA2, HSPA1B, RANGAP1, TFIP11, RALY, SRPK1, HNRNPA2B1, CIRBP, PRNP, SNRPG, SF3B5, RBFOX2, NELFCD, RBM3, SNRPD1, HNRNPC, SNRPE, HNRNPM, SNRPD3, LIN28A, RAE1, ALYREF, MAGOH, C1QBP, ILF2, NUTF2, SUMO3, HNRNPDL, NUP98, CELF1, NUP188, HNRNPA1, CMAS, TAF15, RBM25, SRRM2, NXT2, HSPA2, TCERG1, TARDBP, PRPF3, METTL3, SRSF3, HSPH1
Column: jhd-11-jhd220538-s002.xlsx-Cluster_3-Unnamed_30
Caption: the functional consequence of the interaction. This Htt protein interaction data is compiled in **Supplementary Table 1**  Supplementary Table 1  Click here for additional data file

Genes (122): KPNA4, C1QBP, TARDBP, RBM25, SYMPK, POLDIP3, ARGLU1, PRPF40A, CBLL1, SRSF3, DNAJA1, HSP90AB1, ERH, SFPQ, GTF2F2, HNRNPUL1, SRSF1, PPIL1, HNRNPA3, RANBP1, NPM1, LIN28A, HNRNPH3, SUB1, RANGAP1, RBM14, SRPK1, THOC2, DDX5, SRRT, PRPF31, BAG1, SSB, HSPA8, SRRM2, NUTF2, HNRNPA1, PPIH, RBM3, DDX1, DNAJB6, CWC27, POLR2A, BAG2, ELAVL2, CIRBP, LSM5, RBFOX2, HSPA1B, RAE1, HSPB8, NUP153, PRPF4, SF3B4, DNAJA3, HNRNPK, DHX9, RBMX, SNW1, AGO2, HSPA2, RCC1, FUS, HNRNPH2, PRPF3, NUP98, LUC7L2, AHSA1, NAA10, HSPB1, CMAS, NUP188, CWC22, POLR2H, DNAJC1, SRSF2, TSLIG3A, SNRPD3, KPNA2, TRAP1, DNAJB1, ILF2, RBM39, TFIP11, NONO, PSPC1, LSM8, MAGOH, NUP93, KPNB1, NXT2, SNRPF, SMNDC1, TNPO2, CCNL1, SRSF4, ILF3, NELFCD, IPO4, XPO1, RBM8A, DNAJC8, HSPA12A, HNRNPC, PRNP, HNRNPA2B1, HNRNPDL, CELF1, SNRPA, CHTOP, CLNS1A, ALYREF, RBM17, RAN, XPO7, XPO5, HNRNPM, PPID, TCERG1, SNRPD2, SRSF5, HSPA1A
Column: jhd-11-jhd220538-s002.xlsx-Cluster_3-Unnamed_31
Caption: the functional consequence of the interaction. This Htt protein interaction data is compiled in **Supplementary Table 1**  Supplementary Table 1  Click here for additional data file

Genes (121): IPO7, RBM39, AGO2, SRRM2, HSPA8, CBLL1, SNRPD3, ALYREF, NUP205, SF3B6, SNRPD2, SRPK2, XPO1, NUP93, IPO4, POLDIP3, FUS, PRPF3, RCC1, TNPO2, SRSF1, HSPA2, LIN28A, RBM3, MAGOH, ILF2, SRSF3, HNRNPA1, CWC15, SRSF4, TPP2, DHX9, RBM17, ARGLU1, HNRNPC, RPS19BP1, TRAP1, NAA10, KPNA1, ERH, RAE1, CSE1L, THOC2, DNAJB6, BAG3, HSP90AB1, SNRPD1, PRPF31, HNRNPH3, SRPK1, KPNA4, SNRPF, SRRT, CWC22, USP25, CIRBP, PPIH, SRSF2, TARDBP, SART1, RBFOX2, DNAJC1, SNRPE, HNRNPM, SENP6, RBM8A, RANGAP1, XPO7, NUP98, HNRNPH2, SSB, PRPF4, TAF15, HSPA1L, SRSF5, HNRNPA2B1, HSPA1A, CELF1, NUP188, RAN, DDX5, PSPC1, TXNL4B, SMNDC1, LSM5, NPM1, SFPQ, DNAJA1, AHSA1, KPNA3, HSPH1, PPIL1, NELFCD, DHX15, HNRNPUL1, STRBP, SNRNP27, RBM25, POLR2H, C1QBP, HNRNPK, DDX1, ST13, NUP153, DNAJA3, SUB1, SNRPA, PPIL4, HNRNPL, SNW1, ELAVL2, HSPA1B, SYMPK, CMAS, ILF3, LSM8, RBMX, HSPB1, STAU1, RBM14, TFIP11
Column: jhd-11-jhd220538-s002.xlsx-Cluster_3-Unnamed_32
Caption: the functional consequence of the interaction. This Htt protein interaction data is compiled in **Supplementary Table 1**  Supplementary Table 1  Click here for additional data file

Genes (124): CWC22, SRRT, TXNL4A, FUBP1, PRPF3, DNAJC8, HSPA1B, SNRPF, HNRNPUL1, MAGOH, HNRNPH3, RAN, NUDT21, THOC2, DDX5, DNAJB1, LUC7L2, LSM8, KPNB1, NUP98, SNW1, TARDBP, XPO5, WBP4, PPIL1, HNRNPA2B1, IPO4, NUP188, RBM25, XPO7, EWSR1, SMNDC1, HNRNPA1, RANBP1, GEMIN7, SNRPD3, SRSF1, SRSF4, PSPC1, RALY, NUTF2, RBFOX2, SNRPE, BAG1, ALYREF, RAE1, XPO1, SUB1, IPO9, PRPF40B, HSPH1, PRPF31, HNRNPA3, SNRPD1, ST13, CBLL1, LSM10, DHX9, NPM1, RANGAP1, ERH, ILF3, SRSF3, SRRM2, SFPQ, NELFCD, HSPB1, DNAJA1, HNRNPH2, RBM39, HSPA1A, SRSF5, POLDIP3, TNPO2, NUP153, LIN28A, CSE1L, SUMO3, TFIP11, KPNA3, TXNL4B, SSB, NAA10, HNRNPK, FUS, SYMPK, AGO2, SNRPG, LSM5, BAG3, NUP205, ILF2, RCC1, CWC15, DNAJB2, SNRPD2, CIRBP, CELF1, HNRNPM, HSP90AB1, NXT2, RBM8A, C1QBP, DNAJB6, AHSA1, RBM3, RBM17, HNRNPDL, TRAP1, RBMX, GTF2F2, CWC27, HSPA12A, CMAS, TCERG1, HSPA8, ARGLU1, ELAVL2, RBM14, SRPK1, HSPB8, HNRNPC, DDX1, SF3B5
Column: jhd-11-jhd220538-s002.xlsx-Cluster_3-Unnamed_33
Caption: the functional consequence of the interaction. This Htt protein interaction data is compiled in **Supplementary Table 1**  Supplementary Table 1  Click here for additional data file

Genes (119): HNRNPL, SUMO2, HNRNPH1, RBM3, RAN, HNRNPA1, SRSF5, DHX9, DDX5, SF3B5, KPNB1, RANGAP1, HNRNPA3, HSPA1A, CIRBP, SF3B4, ILF2, RANBP1, SRSF4, XPO1, SRSF2, RBM8A, ST13, SNW1, ILF3, SRSF3, ELAVL2, HNRNPA2B1, SUB1, RBM17, SRRM2, STAU1, PRPF40A, SYNCRIP, KPNA2, CELF1, CBLL1, RBFOX2, TARDBP, RPS19BP1, HSPA1B, THOC2, SRSF1, NUP98, NUP153, POLDIP3, NELFCD, SNRPD3, KPNA1, DNAJC1, RBMX, HNRNPH2, CMAS, DNAJA3, HNRNPDL, SUMO3, PPIH, LUC7L2, DNAJB6, DNAJA1, HNRNPUL1, PRPF3, TXNL4B, MBNL1, HNRNPM, HNRNPC, CWC15, TFIP11, TCERG1, SENP6, RBM25, LIN28A, PPIL1, ERH, LSM8, SNRPD2, HNRNPH3, FUS, SYMPK, SNRNP27, NAA10, BAG2, NUP205, NXT2, PPID, ARGLU1, SNRPE, ALYREF, SNRPD1, SF3B6, HNRNPK, AHSA1, PSPC1, TXNL4A, NPM1, XPO7, GEMIN7, AGO2, CHTOP, TAF15, SFPQ, HSPA8, SRRT, NUP188, RBM39, SNRPG, NUP93, SSB, C1QBP, HSP90AB1, POLR2A, LSM5, IPO9, PRPF31, TRAP1, BAG1, NUTF2, HSPB1, IPO7
Column: jhd-11-jhd220538-s002.xlsx-Cluster_3-Unnamed_34
Caption: the functional consequence of the interaction. This Htt protein interaction data is compiled in **Supplementary Table 1**  Supplementary Table 1  Click here for additional data file

Genes (121): RBFOX2, RANBP1, HSPA1L, LIN28A, ELAVL2, PRPF3, KPNA1, BAG3, AHSA1, NELFCD, TARDBP, TSLIG3A, BAG2, SF3B5, HSPH1, LUC7L2, HNRNPDL, ARGLU1, HNRNPA3, HSPA9, ILF2, LSM5, MCM3AP, SMNDC1, THOC2, NUP98, SRSF1, HNRNPM, ILF3, SUB1, SNRPG, HSPA12A, CELF1, HNRNPK, RBM3, ALYREF, RANGAP1, DNAJC8, XPO7, SF3B6, SYNCRIP, SRPK2, RBM39, SRPK1, SSB, NUDT21, HNRNPH3, SYMPK, SNRPD3, PSPC1, HNRNPL, SNRPF, SNW1, HNRNPH2, DNAJA3, RBMX, DHX9, SRSF4, HNRNPUL1, FUS, CBLL1, PPIH, LSM8, TXNL4A, RAN, HNRNPH1, RBM17, RAE1, SNRPE, PRPF31, HNRNPA1, KPNA4, CIRBP, DNAJA1, HSPB1, SRRT, NUP153, DHX15, ERH, RBM25, SRSF2, ST13, HNRNPC, SRRM2, SRSF3, HNRNPA2B1, IPO7, PRPF40A, SNRPD2, NUP188, HSPA1A, NAA10, GEMIN7, POLR2A, NONO, SRSF5, NUTF2, NPM1, DNAJC1, HSPA2, C1QBP, HNRNPAB, DNAJB1, CCNL1, SENP6, KPNB1, HSPA1B, POLDIP3, PCBP1, XPO5, TCERG1, SNRPD1, SART1, BAG1, HSPA8, TFIP11, DNAJB6, RBM8A, NXT2, CHTOP, KPNA2
Column: jhd-11-jhd220538-s002.xlsx-Cluster_3-Unnamed_35
Caption: the functional consequence of the interaction. This Htt protein interaction data is compiled in **Supplementary Table 1**  Supplementary Table 1  Click here for additional data file

Paper: PMC9484122 (part 1 of 6)
